Gene lists read by software from the paper's tables and supplementary files (Rummagene). Names were converted to human gene symbols, whatever the organism studied; row order is not kept.

Genes (10): CENPU GAB2 MAD2L1 MLLT10 PCSK6 PTBP3 PTDSS1 PURA RNPS1 ST7
Column: pone.0165830.s002.docx-0-Tumor_vs_treatment_PC-3_vs_PC-3_treated_with_sarcosine_2
Caption: however, in both types of cells, none of them reached threshold expression ≤ 1.5 (**S1 Table**)  List of genes down-regulated in PC-3 and LNCaP xenografts in a response to sarcosine treatment.(DOCX)  Click here for additional data file

Paper: PMC5100880
